Paper: PMC5482752
Gene lists read by software from the paper's tables and supplementary files (Rummagene). Names were converted to human gene symbols, whatever the organism studied; row order is not kept.

Column: v1.xml-Table_1-Gene_A
Genes (5): ROPN1B GPM6B ROPN1 PROM1 SOX10

Column: v1.xml-Table_1-Gene_B
Genes (5): ROPN1B TRIM2 ROPN1 PROM1 GPM6B
